Source: Rummagene, which extracts columns of genes from supplementary tables. Genes are given as human symbols even where the study used another organism, and not in the table's order.

Genes (5): BAG6, C6orf47, CLIC1, GPANK1, PRB3
Column: 1471-2407-14-121-S1.xls-Additional_file_1-Unnamed_31
Caption: Clinical characteristics are summarized in Table **1**  Additional file 1Detailed patients and samples characteristics  Click here for file

Paper: PMC4233623
